Gene lists read by software from the paper's tables and supplementary files (Rummagene). Names were converted to human gene symbols, whatever the organism studied; row order is not kept.

Genes (10): ASB1, ASB2, ASB3, ASB4, ASB5, GTF3A, JUN, PTGER1, PTGER3, PTGER4
Column: 12889_2024_Article_20262.nxml-Table_2-IC

Paper: PMC11470670
